Source: Rummagene, which extracts columns of genes from supplementary tables. Genes are given as human symbols even where the study used another organism, and not in the table's order.

Genes (5): AKR1C3, NCOA4, TFRC, AKR1C1, STEAP3
Column: Table_2.DOCX-0-Targets
Caption: triplicate real-time PCR. Primers (Tsingke Biotechnology Co., Ltd, Beijing, China) used are displayed in **Supplementary Table 2**  Primer sequences for qRT-PCR  Click here for additional data file

Genes (71): DOK3, CD4, DOCK2, LAIR1, JAK3, TNFSF13, VAV1, MFSD1, PLEKHO2, STXBP2, CYTH4, FCGR2A, TLR2, SYK, FMNL1, MYO1F, MAFB, TBXAS1, PIK3R5, LILRB3, CD33, TGFBR2, CLEC7A, CYTIP, ALOX5, GNA15, LHFPL2, GPR132, HCK, HK3, CD14, RNASET2, HCLS1, PLAUR, B4GALT1, DSE, TNFRSF1B, ITGB2, CSF3R, ARHGAP4, NCF2, TLR5, LILRB2, IL4R, MAP3K8, RAC2, IL10RA, SERPINA1, SLA, LILRB1, CTSZ, NCF4, FPR2, NCKAP1L, CTSB, CSF1R, ASGR2, RNASE2, CCR1, NOD2, VDR, ITGAM, WAS, MAN1A1, C5AR1, THEMIS2, SIGLEC9, DEF6, SLC11A1, CSF2RB, PLCG2
Column: Table_4.XLSX-Sheet1-Table_S4_Eligible_genes_in_the_modules
Caption: p.MMturquoise ≥ 0.8 and GS.mRNAsi ≤ −0.5 or GS.ESTIMATEScore ≥ 0.5 were screened out (**Supplementary Table 4**)  Eligible genes in the modules  Click here for additional data file

Genes (134): SERPINA1, MS4A4A, DENND2D, MILR1, CTSS, PLEKHO2, CCR1, SCPEP1, CSF3R, NCF2, STXBP2, TLR5, LILRB1, FCGR2A, MAFB, SLC7A7, THEMIS2, NOD2, MYO1F, IL10RA, KYNU, ITGAM, IL16, MFSD1, MAN1A1, SIGLEC7, BATF, HCLS1, SLA, TNFRSF1B, PYCARD, TLR1, CD33, FCER1G, PLAUR, C5AR1, CLEC7A, MS4A6A, LILRB2, TNFSF13, SYK, MAP3K8, LAPTM5, SERPINB1, VAV1, RNASE2, PTPN22, RAC2, SAMSN1, CSF2RB, LHFPL2, SLC11A1, CTSZ, LCP2, CTSB, GPR132, CREG1, TLR8, CYTIP, C1QB, VDR, OSTF1, ARHGAP4, IL4R, SLAMF8, PLEK, PTPRC, HLA-DMA, FPR2, GPR65, NPC2, SRGN, SASH3, ARPC1B, C1QA, CD53, MSR1, TGFBR2, ARHGDIB, TNFAIP8, CSF1R, NCKAP1L, GIMAP4, LILRB3, ALOX5, GNA15, NCF4, ITGB2, DOK3, PTPN6, PTPN7, TLR2, CD300C, ASGR2, FMNL1, DSE, AIF1, VSIG4, CTSC, AOAH, LAIR1, TASL, ADAP2, HCK, GPSM3, B4GALT1, CCR5, CYBB, RNASET2, PIK3R5, C3AR1, TBXAS1, HK3, LYN, ATP8B4, WAS, RNASE6, TYMP, CD14, CD86, CYTH4, SIGLEC9, SPI1, DEF6, JAK3, LCP1, PLCG2, CD4, FPR1, CSTA, MNDA, STX11, DOCK2, TFEC
Column: Table_4.XLSX-Sheet1-Unnamed_3
Caption: p.MMturquoise ≥ 0.8 and GS.mRNAsi ≤ −0.5 or GS.ESTIMATEScore ≥ 0.5 were screened out (**Supplementary Table 4**)  Eligible genes in the modules  Click here for additional data file

Genes (59): GCLC, ACSF2, NCOA4, SLC7A11, ACSL4, ABCC1, NFS1, PEBP1, STEAP3, PTGS2, IREB2, ATP5MC3, TP53, FADS2, CHAC1, TFRC, MT1G, FTH1, ACACA, NQO1, GOT1, PHKG2, SAT1, PGD, AIFM2, HMGCR, AKR1C1, CS, SLC1A5, CRYAB, RPL8, CBS, ALOX5, ACO1, AKR1C3, SQLE, FDFT1, CD44, AKR1C2, NFE2L2, LPCAT3, HSPB1, FANCD2, GLS2, DPP4, G6PD, CARS1, ZEB1, GCLM, ALOX15, GPX4, GSS, EMC2, KEAP1, ALOX12, HMOX1, ACSL3, CISD1, HSBP1
Column: Table_1.XLSX-Sheet1-Table_S1_Ferroptosis-related_genes_and_classification
Caption: glioma research (23), 59 genes were incorporated into follow-up studies and were provided in **Supplementary Table 1**  FRGs and classification  Click here for additional data file

Paper: PMC8960280
